Gene lists read by software from the paper's tables and supplementary files (Rummagene). Names were converted to human gene symbols, whatever the organism studied; row order is not kept.

Genes (6): C2 C3 C4A C5 C6 C7
Column: main.nxml--Label_variable; main.nxml--Unnamed_0
Caption: Nevertheless, a more detailed analysis of the PCA results can be deduced from **Table 3**  PCA results: characterization of factorsFactor 1C2C3Factor 2C4C6C7C5growthcases

Paper: PMC8750834
